Paper: PMC12727497
Gene lists read by software from the paper's tables and supplementary files (Rummagene). Names were converted to human gene symbols, whatever the organism studied; row order is not kept.

Column: 42255_2025_1413_MOESM2_ESM.xlsx-Supplementary_Table_5-Entrez_Gene_Symbol
Genes (95): STK17A, DYRK1A, CASK, CSK, CDK13, CAMK2A, CSNK1E, CAMK1, BMPR1A, BMP2K, CDK19, CAMK4, CDK9, ALK, CDK11B, CLK3, CAMK1D, ACVR1, CDK8, BRAF, BRSK1, MAP3K12, CSNK1G3, NUAK1, ANKK1, AURKC, DCLK1, CDK3, CAMKK1, CDK2, CHEK1, PRKAA2, STK17B, ACVR1B, AURKB, CDK11A, CDC42BPG, DCLK3, ACVR2A, DAPK3, PTK6, AAK1, ABL2, BMPR2, ACVRL1, DDR1, PRKAA1, CDK4, ABL1, AKT1, CSNK1A1L, COQ8B, AXL, CAMK1G, CDK5, CSNK2A1, CSNK1G1, DCLK2, CLK2, CDKL5, CAMKK2, CDKL3, DDR2, DAPK1, AKT2, MAP3K5, CAMK2G, CSNK2A2, BLK, MATK, CSNK1A1, CAMK2B, CSF1R, ACVR2B, CDK7, CLK4, BMX, AKT3, CSNK1D, CIT, DMPK, CSNK1G2, CDKL1, BTK, BRSK2, MAP3K6, COQ8A, BMPR1B, AURKA, CHEK2, CLK1, CAMK2D, CDKL2, DAPK2, BUB1

Column: 42255_2025_1413_MOESM2_ESM.xlsx-Supplementary_Table_5-Entrez_Gene_Symbol_1
Genes (85): FGFR2, IRAK3, FGFR4, IRAK1, MAPK6, EPHA2, EPHA7, LCK, EPHB3, EPHA4, IKBKE, PTK2, INSRR, FES, ERBB2, FLT4, STK10, ERBB3, GSK3A, IKBKB, MAPK9, HCK, CILK1, MAPK10, EPHB2, EPHA8, MAPK1, ERBB4, EPHA3, HIPK3, FYN, GRK7, KIT, HIPK2, EPHB1, ERN1, IRAK4, FGR, LATS2, EGFR, ITK, EPHB6, MAP3K13, MAPK8, LRRK2, MAK, LIMK2, MAPK4, JAK1, FLT1, EPHA1, HUNK, FER, DYRK1B, CHUK, GSK3B, EPHA6, MAP4K1, HASPIN, GRK4, MAPK7, EIF2AK1, GAK, HIPK4, HIPK1, EPHB4, LTK, GRK1, FGFR3, EIF2AK4, FLT3, MAPK15, LIMK1, STK11, LATS1, JAK2, JAK3, MAPK3, DYRK2, IGF1R, LYN, FRK, FGFR1, INSR, EPHA5

Column: 42255_2025_1413_MOESM2_ESM.xlsx-Supplementary_Table_5-Entrez_Gene_Symbol_2
Genes (100): PI4KB, MYLK3, STK38L, NEK2, MAP3K1, CDK14, CDC42BPA, CDK16, PAK1, MAP2K4, PIK3CA, NLK, PIM3, NEK6, MAP2K2, MAP3K9, PRKACB, PIP4K2C, MAP4K5, MELK, NEK10, PIP5K1A, MERTK, MAP3K4, CDC42BPB, STK38, PIK3CB, MTOR, MARK2, PAK4, NEK11, PDPK1, MAPKAPK2, MAP4K2, CDK15, PAK6, MAP3K3, MAP2K1, MYLK, MAP3K11, PIM2, OXSR1, CDK17, PRKACA, PAK2, MKNK2, MARK1, MYO3B, NEK1, MAP2K6, MAP4K4, PHKG2, PIK3C2G, CDK18, STK24, MAPK14, MAPKAPK5, NEK5, MAP4K3, MYLK2, MUSK, PIK3CG, MAP3K2, MAP3K15, MAP2K3, MYO3A, MAPK13, PHKG1, MINK1, PIP5K1C, PAK3, MAST1, STK3, MYLK4, MAP2K5, PAK5, PIK3CD, STK4, NEK4, MAP3K14, NEK9, MARK3, MAPK12, PIP4K2B, PIK3C2B, NEK7, MET, PKMYT1, NEK3, MKNK1, MAP2K7, MST1R, PKN1, PDGFRB, PIM1, MAPK11, MAP3K10, STK26, PDGFRA, MARK4

Column: 42255_2025_1413_MOESM2_ESM.xlsx-Supplementary_Table_5-Entrez_Gene_Symbol_3
Genes (101): PRP4K, TLK2, VRK2, SRPK3, STK25, PLK4, PRKD1, PLK1, TSSK1B, STK32B, MAP3K19, RIOK1, SRPK2, PRKD3, SBK1, TBK1, PRKD2, RPS6KA6, SYK, RPS6KB1, SGK1, TGFBR1, TYRO3, TESK1, SNRK, ROS1, WNK3, EIF2AK2, SIK2, STK16, NTRK2, PRKCQ, PKN2, RIPK1, RIPK4, SGK2, DSTYK, NTRK3, PRKG1, TTK, TXK, TGFBR2, TIE1, TAOK2, KDR, MAP3K20, ULK1, RPS6KA4, SRC, WNK1, STK39, RIOK3, TNK1, PRKCI, PRKCE, SGK3, PRKX, STK32C, STK32A, SLK, RPS6KA2, RIPK2, SRMS, ROCK1, PTK2B, TNIK, SIK1, STK35, WEE1, TAOK1, TEK, TRPM6, WEE2, RPS6KA3, NTRK1, ROCK2, ULK2, TEC, TAOK3, PLK3, STK33, RPS6KA1, PRKG2, RET, RAF1, NUAK2, YES1, TNK2, PLK2, MAP3K7, RPS6KA5, SRPK1, RIOK2, ULK3, ZAP70, PRKCH, TYK2, STK36, PRKCD, TLK1, TNNI3K

Column: 42255_2025_1413_MOESM6_ESM.xlsx-Figure_4A-Unnamed_0
Genes (37): CAMK1G, ACVR1B, ACVR2B, ACVR2A, MAP3K5, BRAF, BTK, COQ8A, PTK6, MAP3K6, CAMK1, CAMK1D, BMPR2, ALK, ACVRL1, BMPR1A, AAK1, AURKC, ABL2, BUB1, CAMK2A, ANKK1, BRSK1, AKT2, AKT3, AKT1, BRSK2, NUAK1, BLK, ACVR1, BMPR1B, COQ8B, AURKB, AXL, BMX, AURKA, BMP2K

Column: 42255_2025_1413_MOESM6_ESM.xlsx-Figure_4A-Unnamed_1
Genes (40): CAMK2A, ACVR1B, BMPR2, ACVR1, CAMK1D, BMP2K, BMX, BMPR1A, AAK1, CAMK1G, AURKC, AXL, BUB1, PTK6, ABL2, BTK, ACVR2A, BRSK1, ACVR2B, AURKA, COQ8A, AKT3, AKT2, BRAF, ALK, ANKK1, ABL1, COQ8B, AURKB, MAP3K5, BLK, CAMK1, ACVRL1, PRKAA1, MAP3K6, BMPR1B, NUAK1, AKT1, PRKAA2, BRSK2

Column: 42255_2025_1413_MOESM6_ESM.xlsx-Figure_4A-Unnamed_3
Genes (52): DCLK2, CSNK1D, DDR1, CSNK1G1, CDK11B, DAPK2, CSK, STK17B, CDK9, DMPK, CAMK2D, CDK3, CDK8, CIT, CDK11A, CDK7, CHEK1, CSNK1A1L, CDK2, CSNK1E, DAPK1, MATK, CSNK1G3, CDC42BPG, CASK, CAMK2G, CLK4, CDKL2, CAMK4, DCLK3, CLK2, CLK3, CHEK2, DCLK1, DYRK1A, CSNK1A1, STK17A, DDR2, CSNK2A1, CAMK2B, CSNK2A2, CSF1R, CAMKK2, DAPK3, CDK13, CLK1, CDK5, CDKL3, CDKL1, CSNK1G2, CDKL5, CAMKK1

Column: 42255_2025_1413_MOESM6_ESM.xlsx-Figure_4A-Unnamed_4
Genes (55): CASK, MAP3K12, CDK5, CSNK1G2, CSNK1G3, CSNK2A1, CIT, DDR2, CAMK4, DAPK1, DAPK2, CDK11B, CDK7, CDK9, CDC42BPG, MATK, DCLK3, CSF1R, CDK11A, DAPK3, CAMK2G, CLK2, CSNK1A1, CDKL2, CDK3, CLK3, DCLK1, STK17A, CSNK1G1, CHEK1, CSNK2A2, CSNK1E, CLK1, CLK4, CAMKK1, CDK2, CSK, STK17B, CAMK2D, DMPK, CSNK1D, CDKL3, DCLK2, CAMK2B, CHEK2, CDK8, CDK4, DDR1, CDKL1, CSNK1A1L, CDK13, CDKL5, CAMKK2, DYRK1A, CDK19

Column: 42255_2025_1413_MOESM6_ESM.xlsx-Figure_4A-Unnamed_6
Genes (36): MAPK7, FLT4, FGFR4, FGFR3, EPHA8, FES, EPHB4, ERN1, EPHA3, EPHB1, ERBB2, FGFR2, DYRK1B, MAPK3, EPHA6, EPHA5, ERBB3, MAPK15, EPHA7, FGFR1, FER, EIF2AK1, EPHB6, EPHA2, EPHA1, PTK2, FLT1, FGR, EGFR, EPHB3, MAPK1, FLT3, DYRK2, EPHB2, EPHA4, ERBB4

Column: 42255_2025_1413_MOESM6_ESM.xlsx-Figure_4A-Unnamed_7
Genes (38): EPHB1, FLT3, EPHA6, MAPK3, EPHA1, FGR, MAPK4, EPHB6, ERBB3, EGFR, EPHB4, FLT1, MAPK7, EPHA3, EPHA4, FLT4, EPHB3, MAPK15, PTK2, MAPK6, EIF2AK1, FES, EPHA2, EPHA5, FER, FGFR3, EPHB2, EPHA8, DYRK1B, ERN1, ERBB4, ERBB2, FGFR1, EPHA7, DYRK2, FGFR2, MAPK1, FGFR4

Column: 42255_2025_1413_MOESM6_ESM.xlsx-Figure_4A-Unnamed_9
Genes (43): MAPK8, LCK, LATS1, MAP4K1, LATS2, KIT, HIPK4, FRK, IRAK4, HIPK2, IKBKE, LYN, LRRK2, LIMK2, CHUK, MAPK9, IGF1R, HIPK1, MAP3K13, IRAK1, GRK1, LIMK1, MAK, MAPK10, IRAK3, GRK4, STK11, FYN, LTK, ITK, HIPK3, HASPIN, INSRR, INSR, GAK, HCK, HUNK, CILK1, GSK3A, GRK7, IKBKB, GSK3B, STK10

Column: 42255_2025_1413_MOESM6_ESM.xlsx-Figure_4A-Unnamed_10
Genes (47): GAK, IKBKB, LATS1, LATS2, GRK4, HIPK4, HIPK3, FRK, INSR, JAK3, HIPK2, JAK1, HCK, IRAK4, GRK7, IRAK1, LRRK2, MAP3K13, KIT, CHUK, LTK, CILK1, HUNK, HIPK1, LYN, JAK2, EIF2AK4, HASPIN, LIMK2, MAPK10, IKBKE, STK11, INSRR, MAPK8, MAK, IGF1R, LCK, GRK1, GSK3A, LIMK1, MAPK9, STK10, FYN, MAP4K1, IRAK3, ITK, GSK3B

Column: 42255_2025_1413_MOESM6_ESM.xlsx-Figure_4A-Unnamed_12
Genes (53): MKNK2, STK26, MAP3K9, MTOR, MAP2K2, CDC42BPB, MAP3K10, NEK1, MET, MAP2K4, NEK2, MAP4K3, MELK, MAP3K15, MAP4K4, STK3, CDC42BPA, NEK10, MYLK4, MYO3A, NEK11, MUSK, MAP2K7, MINK1, MAP2K5, MARK1, MARK3, MAPKAPK5, MAP3K2, MAP2K3, MAP4K5, STK24, MAP3K11, STK38L, MARK2, MKNK1, NEK4, MAP3K3, MARK4, NEK3, MAP3K4, MST1R, MYLK, MAP2K1, MAP4K2, MAST1, MAP3K1, MYLK2, MAPKAPK2, MYO3B, MAP2K6, MST1, MERTK

Column: 42255_2025_1413_MOESM6_ESM.xlsx-Figure_4A-Unnamed_13
Genes (55): MAP3K9, MAP3K11, MAPKAPK5, MKNK2, MAP2K5, MAP2K3, MAP3K15, STK38L, MAP3K3, MAP4K4, NEK1, MYLK4, MAP2K1, NEK11, STK26, MELK, NEK2, MARK2, CDC42BPB, MARK3, STK3, MAST1, MYLK3, MAPKAPK2, MAP3K2, MYO3A, CDC42BPA, STK38, MARK1, MAP4K2, MAP2K4, NEK3, MKNK1, MAP3K4, MYO3B, MAP2K7, MAP3K10, STK24, MYLK2, NEK10, MAP4K5, MAP2K2, MINK1, MYLK, MST1R, MET, NEK4, MAP3K1, STK4, MTOR, MERTK, MAP2K6, MUSK, MAP4K3, MARK4

Column: 42255_2025_1413_MOESM6_ESM.xlsx-Figure_4A-Unnamed_15
Genes (39): NEK5, NIM1K, PIK3CA, PI4KB, PIK3CB, PKMYT1, PIP5K1C, PIM2, PDGFRA, OSR1, PIP4K2B, PDPK1, PAK1, NEK6, CDK14, NLK, PAK3, PIP5K1A, CDK15, CDK16, NEK7, PKN1, CDK17, PAK5, PAK6, PIK3CD, CDK18, PIM3, PAK4, PIK3CG, PIK3C2G, NEK9, PHKG2, PAK2, PIP4K2C, PIM1, PDGFRB, PHKG1, PIK3C2B

Column: 42255_2025_1413_MOESM6_ESM.xlsx-Figure_4A-Unnamed_16
Genes (45): MAPK14, MAPK12, PAK2, PDGFRA, CDK17, NLK, PIK3C2B, CDK18, PRKACA, CDK15, PIP5K1C, PIK3CG, PRKACB, MAPK13, PIK3CA, PIK3C2G, CDK16, PAK6, PKMYT1, PKN1, PI4KB, PIM2, CDK14, NEK5, PHKG1, PAK4, MAP3K14, MAPK11, PIM3, PIP5K1A, PAK5, PIM1, PHKG2, PIP4K2B, PIK3CB, PIK3CD, PDGFRB, PDPK1, PAK3, OXSR1, NEK6, NEK7, NEK9, PIP4K2C, PAK1

Column: 42255_2025_1413_MOESM6_ESM.xlsx-Figure_4A-Unnamed_18
Genes (38): PKN2, RIPK4, PRKG1, SBK1, SGK3, RAF1, PRKD1, PTK2B, PRKX, PLK1, SLK, PRKCQ, ROCK1, PRKCH, SGK1, RPS6KB1, RIOK2, PRKCD, PLK4, ROS1, PRKCE, DSTYK, RIPK1, EIF2AK2, PRKD3, SGK2, SIK3, SIK2, PLK2, PRKD2, RET, PLK3, RIOK3, ROCK2, RIOK1, PRKG2, RIPK2, PRKCI

Column: 42255_2025_1413_MOESM6_ESM.xlsx-Figure_4A-Unnamed_19
Genes (45): RPS6KA1, RIOK2, ROCK2, PLK1, RPS6KA6, SLK, PKN2, PRKD2, RIOK3, DSTYK, PRKD1, RPS6KA2, ROS1, SGK2, PLK4, RIPK4, RPS6KA5, SBK1, EIF2AK2, RIPK1, RIPK2, PRKCQ, PLK3, SGK3, PRKCE, RIOK1, SIK1, SGK1, ROCK1, PRKG1, PLK2, PRKD3, PRP4K, PRKCD, RET, SIK2, RPS6KA4, PRKCI, RPS6KA3, RAF1, RPS6KB1, PRKX, PRKG2, PTK2B, PRKCH

Column: 42255_2025_1413_MOESM6_ESM.xlsx-Figure_4A-Unnamed_21
Genes (53): STK32A, TAOK2, TEC, ULK2, NTRK1, STK36, NTRK3, TBK1, STK33, SRPK3, TESK1, VRK2, STK32B, TXK, TIE1, MAP3K20, TRPM6, STK32C, SRMS, TNK1, SYK, TNNI3K, SRPK1, WNK3, TGFBR1, KDR, TSSK1B, NTRK2, TNIK, SNRK, TEK, ULK1, TNK2, WEE2, WEE1, SRC, STK35, TYRO3, NUAK2, WNK1, MAP3K19, TLK2, TAOK3, TGFBR2, ZAP70, STK39, TAOK1, SRPK2, STK25, ULK3, TLK1, TTK, STK16

Column: 42255_2025_1413_MOESM6_ESM.xlsx-Figure_4A-Unnamed_22
Genes (56): TYK2, TRPM6, KDR, STK39, ULK1, NTRK2, MAP3K19, STK36, TIE1, SNRK, NUAK2, MAP3K20, SRPK2, SRMS, SRC, TSSK1B, STK33, TAOK1, TXK, SYK, WNK3, STK32C, TBK1, TNK2, MAP3K7, SRPK1, TNIK, WEE1, TLK1, NTRK3, TAOK3, YES1, ZAP70, SRPK3, STK16, TNK1, TNNI3K, TAOK2, VRK2, TEK, STK35, TGFBR1, STK32B, TLK2, TEC, ULK3, TESK1, TTK, TYRO3, WEE2, ULK2, WNK1, TGFBR2, NTRK1, STK32A, STK25
